Gene lists read by software from the paper's tables and supplementary files (Rummagene). Names were converted to human gene symbols, whatever the organism studied; row order is not kept.

Genes (10): CROT, PPARA, MGLL, PLA2G12A, IGF2, ACSM5, FABP3, NCOA1, FOS, PIK3R1
Column: srep31803-s2.xls-Hoja1-Unnamed_4
Caption: Supplementary Table S2

Genes (73): LHFPL4, SCNN1G, IL5RA, NDUFV1, HS3ST2, EEF2K, TAMM41, SSUH2, EDEM1, EFCC1, CABP4, PLXNA1, SYT17, HRH1, TMCC1, SLC6A6, CD248, LYRM1, PDZRN3, SEC13, MGLL, COPG1, LMCD1, MTMR14, ARL8B, H1-8, LRRN1, ATP2B2, NRXN2, SH2B1, PPARG, OGG1, COG7, SUMF1, FANCD2, OTOA, MITF, ACAD11, BMPR1B, LRP5, CTNNA1, SRPRB, CHST13, ETF1, PPFIA1, ABCA3, RHO, CEP192, SETD5, PLXND1, GPR139, ACAD9, ARHGAP26, TMEM108, WNT7A, TXNRD3, TMC5, TTLL3, COL7A1, SDR42E2, BRPF1, ATP2A1, ACSM3, TSEN2, USP31, SYN2, ANO9, SHQ1, CIMAP2, XYLT1, VAT1L, EOGT, BFSP2
Column: srep31803-s2.xls-Hoja1-Unnamed_9
Caption: Supplementary Table S2

Genes (6): PPARA, ACSM5, PLA2G12A, PIK3R1, FOS, IGF2
Column: srep31803.nxml--Gene
Caption: **Table 2**  Trans-eQTL annotationACSM5FOSPPARAPIK3R1PLA2G12AIGF2

Genes (203): NR3C1, BCAP29, LRP8, GFRA3, MYOT, EFNB2, CALM1, SMARCAD1, FRY, KLHL3, PKP3, IGF2, CIMAP2, GNPDA1, CCDC71L, STING1, EARS2, PDLIM5, FGF1, NME5, FAM13B, MAB21L1, YTHDF2, PROB1, UNC5C, TMEM61, SRSF4, SRBD1, GPR22, KDM3B, FAM53C, SEH1L, KCNIP4, DDIT4L, DAB1, SPATA24, TTC4, EXOSC8, STPG4, CIDEA, NDC1, ALOX5AP, PLPP3, RIC8A, DCTN5, LAMTOR3, COG7, PIGF, CXXC5, ATP6V1E2, GNAL, MGLL, ARGLU1, PAIP2, SLC23A1, C4orf17, PSMD13, KIF20A, AFG3L2, C8B, FYB2, SIRT3, BMPR1B, HSPH1, RAB42, CEP76, TNFSF13B, TRNAU1AP, RAP1GDS1, SYCE1L, CDC25C, ADGRA3, IFITM1, NAMPT, EPB41, SMAD9, PCSK9, ABHD13, ADH7, PTPRU, CLEC3A, HMGB1, TTC7A, PALB2, MC2R, EMCN, PCDH12, DELE1, NRG2, NDUFAB1, PIK3CG, TMEM59, TMEM200B, MCFD2, BRD8, WWOX, C8A, POMP, H2AZ1, TMEM247, LIG4, DHCR24, HSPA9, TSPAN5, EGR1, DLD, DIO1, ACSM5, MEDAG, COL9A2, MTUS2, KATNAL1, ETF1, MON1B, NALF1, MTTP, RLF, RNF14, PDS5B, DMRTB1, ADH4, LDLRAD1, UBFD1, SIL1, CCNA1, RCC1, ZMPSTE24, CIMAP1A, MECR, SUPT20H, TNFRSF8, ADH5, LRRC42, SPIRE1, TEX26, SLC26A4, TNC, RFXAP, LAMB1, OR2T1, CDC23, IFT25, WNT8A, BET1L, EIF4E, STPG2, TAF12, EPAS1, BSND, NRCAM, PTPN2, SLC26A3, CBLL1, PACRGL, CTNNA1, DUS4L, MPPE1, HNRNPA0, PAPPA, KL, PARS2, ALG5, SLIT2, DNAJB14, PSD2, USPL1, ATOH1, PHACTR4, USP24, MED18, RHOQ, HPGDS, MZB1, REEP2, RFC3, MC5R, OPRD1, TCEANC2, TNFSF15, ATP5IF1, SLC7A1, GGA2, CEP192, PKD2L2, GLIS1, DNAJC18, PRKCE, YIPF1, NLRP6, VAT1L, METAP1, LDLRAD4, PCDH1, SPRY4, SERTM1, SOCS5, ARHGAP26, IMPA2, TTC22, CAP1, NBEA, B3GLCT, PRKAA2
Column: srep31803-s3.xls-Annotation-Unnamed_1
Caption: Supplementary Table S3

Genes (243): PTPRU, PCSK9, LDLRAD1, KDM3B, PROB1, NDC1, DCLK1, IFITM1, SLIT2, ADH5, MECR, PPT1, PSD2, SMAD9, CTNNA1, SIL1, PCDH1, MC2R, LDLRAD4, COG7, NME5, PLPP3, NR3C1, CDHR3, MATR3, C8B, SYCE1L, RAB42, CAP1, AFG3L2, LIG4, OR2T1, PPP3CA, IGF2, RHOQ, PAIP2, KCNIP4, TRMT10A, SUPT20H, BRD8, SPATA24, ECSCR, RIC8A, LRRTM2, DAB1, COL9A2, COG5, TMEM61, TSPAN5, EPAS1, ACSM5, DNAJB14, ADH7, NDFIP1, GRID2, GGA2, SIGIRR, EXOSC8, MCFD2, DELE1, DNAJC18, EARS2, CDC23, PDLIM5, ABHD13, HSPA9, SCGB1C2, ETF1, SLC26A4, PCDH12, YTHDF2, CIMAP1A, KL, DAPP1, ALG5, TMEM59, KLHL3, CXXC5, POMP, GLIS1, ZMPSTE24, RNMT, EPB41, TRNAU1AP, HPGDS, IFITM5, MC5R, BSND, DUS4L, ARHGAP26, LRP8, SLC7A1, PTPN2, MON1B, FAM13B, FYB2, DNAJC8, ALOX5AP, PKP3, TNC, OR2T8, DLD, PAPPA, IFT25, C8A, WWOX, OR2T3, LRRC42, METAP1, ADGRA3, REEP2, CIMAP2, TUBB6, RNF14, TMEM247, FAM53C, YIPF1, SCNN1B, EMCN, PRKCE, CBLL1, RAP1GDS1, CLEC3A, MTUS2, DCTN5, SPRY4, USP24, NRCAM, PRKAA2, GPR22, SRBD1, MIMS1, DIO1, CDC25C, GFRA3, SRSF4, LAMTOR3, CALM1, MGLL, MAB21L1, IFITM3, MTTP, TCEANC2, ADH1A, SPIRE1, RFXAP, PDS5B, SMARCAD1, EGR1, PGGHG, RCC1, PKD2L2, MED18, MYOT, TTC4, H2AZ1, CEP192, OR14C36, FGF1, VAT1L, SESN2, PIGF, UNC5C, ADH4, TEX26, ATP5IF1, ARGLU1, TTC22, SEH1L, C4orf17, SPART, PARS2, EFNB2, BMPR1B, MZB1, LAMB1, ANO9, TNFSF15, TNFSF13B, USPL1, STPG2, NDUFAB1, STING1, CIDEA, GNAL, SLC23A1, EIF4E, TAF12, UBL3, MPPE1, RLF, HSPH1, PHACTR4, IMPA2, FRY, SIRT3, KATNAL1, BCAP29, GNPDA1, NRG2, B3GLCT, KIF20A, ATP6V1E2, PALB2, CEP76, NAMPT, DMRTB1, RFC3, SOCS5, BET1L, NALF1, PACRGL, SERTM1, CCDC71L, TNFRSF8, WNT8A, CDCP2, OR2T29, HMGB1, PSMD13, NUDT7, CCNA1, OPRD1, TTC7A, OR2T11, DHCR24, SOHLH2, HNRNPA0, NLRP6, NBEA, SLC26A3, TMEM200B, ATOH1, BANK1, STPG4, RXFP2, PIK3CG, PSMG2, UBFD1, STARD13, DDIT4L, BTF3, MEDAG
Column: srep31803-s3.xls-Annotation-Unnamed_9
Caption: Supplementary Table S3

Paper: PMC4989154
